Paper: PMC4138080 (part 1 of 3)
Gene lists read by software from the paper's tables and supplementary files (Rummagene). Names were converted to human gene symbols, whatever the organism studied; row order is not kept.

Column: pone.0104709.s001.xlsx-ICM_vs_CNT-Ensembl_ID
Caption: in DCM patients vs. CNT (>1.29-fold; P<0.05), being 956 genes upregulated and 1484 donwregulated (**Table S1**)  Significantly altered genes in ICM and DCM pathologies (>1.29-fold; P <0.05). (XLSX)  Click here for additional data file
Genes (1034): NAALAD2, ANKRA2, RPL37A, GUSB, ZNF253, SYT17, SLC30A1, ZNF428, SLC16A3, DZIP1, DNAH3, NETO2, SOD1, LMO3, PGCKA1, HMGN1, MAFK, HROB, LOC730098, CDH8, ZNF486, SH2D3A, ABCG4, CYP3A43, PARP14, RLN1, KDM8, IL18BP, CSF3, NFASC, CYSRT1, ITIH5, DPCD, CEBPD, APOL2, RFXANK, CBX8, TMEM9, MISO1, NANOS1, ATP8B1, SDF2L1, TMEM253, GPR68, MEOX2, POP5, BTNL2, MUC20, OGFOD1, UBB, ERICH5, STAT1, CHODL, GRPEL2, PLA2G4C, IFI44L, SDC1, ZNF541, HRK, CCNA2, PAFAH2, IDO1, CTF1, ESM1, LOXL3, SH2B2, CSF1, NRIP3, NUSAP1, NDUFS3, AMOTL1, NUGGC, COLGALT2, CIITA, CAPN6, GPR17, SORT1, PTPRN2, ACSM3, IQGAP3, TSC22D3, APTX, CCL8, ARHGDIB, EPHA6, ELN, SRGAP3, POSTN, HMGB2, CREB5, TMEM41B, CORO1A, ENHO, ZC3HAV1, GPA33, KLHDC7B, MGST3, TMEM163, INSL3, BOLA3, ANKRD23, NME5, SERPINE2, RNF152, FABP3, WT1, COX4I1, MYORG, UNC45A, JAM2, FSHR, STAT4, HSPD1, ACOT8, SCN2B, TMEM154, SHROOM1, GBP4, RASSF1, OSBPL6, MXRA5, MKI67, RRN3, ADAMTSL1, CRIP2, MEX3B, C4orf46, NDUFB4, ITPA, KLHL12, DIPK1C, CSF2RA, ADCY8, TAS1R2, PROM1, PRR23A, DRC2, DCBLD2, SPOCK2, MYEOV, RAB11FIP1, IL23A, KLF4, DNAH7, CFAP107, SIGLECL1, PCDHGA11, IL15, MRPL57, PRMT9, RARRES1, SMOC2, MPEG1, GCNT1, TRAPPC3L, NDUFB11, LILRA6, DTX3L, TOR2A, EXOC3L1, BAIAP3, RAPSN, ICA1L, CCDC33, CH25H, GVQW3, C1QTNF9, MEP1A, MFNG, PRR19, MAD1L1, ENPP6, KIR2DL4, KLF11, OR52E4, BCO2, EXT1, NKX2-3, COL1A2, BCO1, MYLK4, CD58, MFN2, SOD3, EPSTI1, OGN, MARCO, METRN, CHRNA6, BDKRB1, MPHOSPH6, FMO4, DSG1, CCR1, CRYM, DMAC1, POF1B, TRAPPC1, CYBA, ZNF684, VCL, PRG2, SLCO2A1, OPRK1, COMT, MAP7D3, MAK16, RTL3, LRRC49, PCDHGB3, MGMT, AGXT2, HARS2, PHLDB2, NRK, PON2, SYT15, LFNG, ATP13A5, SORL1, OXGR1, SSC5D, AP4B1, PRELP, CKS2, LIPE, DNAJC6, AGPAT4, OASL, PDE2A, KRT222, TRAF3IP2, GNMT, LOXL2, PPDPF, RPRD1B, CTHRC1, GRXCR2, GPR173, PGPEP1L, IER5, NPR3, CALM2, SEPTIN11, PLIN4, GBP5, ZMYND12, RASSF6, GPR88, PTGES, SLC39A4, PLA2G2A, EDF1, CYB5R1, FGB, PPAT, BIRC5, C19orf25, DEPP1, ODC1, UBE2L6, IL1RAPL2, TSSK3, C4B, L3MBTL4, ATP2C1, LYSMD1, PRRT3, FURIN, TMEM151B, NUDT13, CILP, WWP2, ST8SIA2, CCL2, TMEM119, LEFTY2, LMAN2L, TUBB2B, POLR2L, RELN, PCSK5, RRAS, CAMSAP3, GDPD4, MTFR2, LPAR4, F11, PBK, LINGO1, KCTD6, NPPB, DUT, SERINC2, NDUFAF8, NDN, MORN4, TSN, NSMCE1, IL17RB, IGSF1, ADIPOQ, TMEM160, CRYGS, WDR49, KCNN3, BPIFB3, SLAMF1, COX7A2, PTK6, GPR183, CYP11B1, GATM, ADCY6, DYNLT1, ST6GALNAC4, LTBP4, RFWD3, MACROD1, DHCR24, PAX3, SLC25A33, NEK2, TCP10L, SHCBP1, MIOX, RNF125, ZNF844, NLRC3, MPIG6B, LILRA5, PLA1A, FKBP1C, TSPAN9, SECTM1, KCNK7, APLP1, PRELID2, MYL12A, PTGDR2, GSDMA, POLR2J2, TMEM126A, FIBP, TM6SF2, DACT2, COL4A1, OGDHL, ASF1B, ATP1B3, PON1, COX15, MAPK10, FRMD7, TCIM, CAVIN1, ACR, RPS6KL1, KCNA5, NUP62CL, ELL2, ANKRD22, ZNF816, UBE2U, OR51E1, DARS1, APOO, GPR85, FSCN1, PODN, GKN1, GNAZ, GSDMB, ARG2, THY1, MKRN2OS, RUNDC3A, CRIP1, FCRLA, MYL11, FSTL3, EME1, CSF1R, ALOX12B, ARHGEF6, KAZALD1, DTHD1, MLYCD, SOX4, FGF18, CT55, CRISP2, NCAPH, SOX7, SRD5A1, NPPA, SPEF2, GBP3, HSPB1, GZMB, IER3, RIMBP2, MT1G, APOL6, CMC4, TLCD2, FAM163A, UQCR11, TTYH1, KLHL40, FABP4, OR7D2, MCAM, SLC25A1, MELTF, RIPK4, DOK7, ELF3, RBP7, ZNF774, CALCB, C5AR1, INTU, MRC2, MRPL24, CD300E, SELE, BANF1, GREM1, SEMA4G, SERTAD4, CABP7, RCBTB2, C4orf54, PCSK1N, ECRG4, IGFBP3, CLEC11A, PLCE1, OLFM3, AP2S1, SPON2, ZNF852, ATP5IF1, MS4A1, FFAR4, QPCT, ECM2, UQCC6, RGS1, LY9, TYRP1, BATF2, PARP9, OSCAR, DNAJB5, MANF, SCN3B, DEFB1, SLC34A1, VCAM1, TAP2, NAPRT, KANK4, UCN2, KCNE3, MSRB2, XPO1, CENPL, CCN4, MAMSTR, CSNK2B, TFCP2, ALOX15B, FKBP1B, TFF3, PKHD1, HABP4, HSPA6, ABCG1, CNN1, ANGPTL4, COL9A1, SDR42E1, MMP24, MYO6, KCNC4, PLA2G15, CAT, LRRC66, CNNM4, CHI3L1, FGFR3, THBS4, LRRC30, DEFB124, CHST9, SERPINE1, TBR1, COL14A1, TNFSF14, ARVCF, ESPNL, PALM3, CLCN1, HR, COCH, CPXM1, CCL11, LIME1, SH3TC2, BSPRY, FLNB, ASPN, BDNF, ADM, IFIT2, ANKRD1, ASCL2, KLF2, ABHD11, NDUFC2, FOSL1, GABPB2, DZIP3, BOLA1, COL5A2, AKR7L, LTBP2, USH1C, SLCO5A1, PCDH10, SCCPDH, ADAMTS13, C1orf54, SHISA2, HLA-DOB, CXCL11, SPRY4, CHAC2, MIF, IL36R, DLK2, NIBAN3, GADD45A, NAALADL2, PTGDS, ACTA2, ARPIN-AP3S2, TGFB2, NLRC5, RANBP3L, CAVIN2, ADAMTS2, H2BC12, PTRH1, DNAJC30, SYNPO2L, GPCPD1, SARDH, HJV, CYP2J2, NCAPG, RPS11, LHX6, ADAMTSL5, GPRASP2, GRHPR, CMTM3, CCL19, SPNS3, AZIN1, AOAH, TMEM203, CBLC, MS4A4E, NODAL, ACE2, FCGR3A, KIF4A, SSUH2, GLYCTK, HES4, CPE, LAMTOR2, RASSF4, BMAL1, PPP2CA, TCAF2, CACNG3, GPAM, ASCC2, IFITM1, SLC14A1, EPPIN, NRARP, KLHL38, OR52N4, XPR1, CLDN19, SRSF6, APOL1, TNNT3, KCNJ5, NAP1L3, GPR137C, RTN4R, TARBP2, C15orf40, ARNT2, DYNLL1, RPL37, CXCR4, MEOX1, TP53INP2, LRRC25, TMEM61, HAMP, SAMD14, TNFSF10, PLA2G5, CFAP20, HEBP2, SAMD11, HMGN5, ZNF404, CHMP6, URB1, MRPL12, CYSLTR1, SUSD5, JAML, WDR54, LGALS4, MRPS30, SPIN2A, ACTA1, TLR3, CIAO2B, CIDEC, TAS2R10, KEL, SLC16A9, RXFP2, ATP12A, FAM171A2, UBAC2, TYRO3, CPN2, REC114, COL8A1, NLRP8, SYN2, GBP1, PCDH12, ENAM, NAV1, ANXA3, TNMD, VTA1, ENC1, NLRX1, CUTA, SMIM29, PCP4L1, SLC2A14, PYROXD2, TRAPPC2, BBC3, PRAMEF2, COL4A5, ADGRG7, ISLR, MKS1, CFAP263, PLAGL1, CLEC3B, DCAF12L1, CENPA, EXPH5, CLU, HBA2, PCYOX1L, SLC7A6, IMPA1, DHX35, COL5A1, SOX17, TSTD1, P2RX6, IFI27L1, IRF1, FBXW12, LRRC55, MALSU1, KIAA1755, COQ5, BEST3, MMD, MED9, KLK8, C5, IFT43, KLK14, FXYD1, CLIC3, DLL1, RUFY4, CPT1B, JPH2, ELP5, RRM2, KLF12, RGS4, FAM181B, COL16A1, CDR2L, LOXL1, RPP25L, PLA2G4F, KIF20A, EEIG1, TMEM139, IFIT3, SDSL, JAK2, MT1E, FMOD, MID1IP1, SH3GL3, UBR1, PTX3, DPEP2, LTBP1, HAPLN1, HTRA1, RPH3AL, PUS1, MPLKIP, NTRK1, CDCP1, IMMP1L, STARD5, SOX9, MRPS11, EXD3, SOCS3, HMCN2, PADI4, APLNR, FAM227B, LAMB1, COL3A1, COXFA4L3, ATP6V1F, PMEPA1, OR5B2, LYPD5, NHLH1, MRPL9, FBXO43, FIBIN, ZDHHC14, SLC43A2, COPS7B, FNDC1, PTN, GYPE, CFB, ERP29, RASD1, ZNF546, NUDT14, TRIM7, CHGB, OSMR, BGN, LCN12, CFAP53, IGSF10, RRH, TTC28, RGCC, PRKD1, ABHD12, SORBS2, GHR, HDDC3, MYH6, COMMD1, SLC7A4, TRAM1L1, PTTG2, HTR2B, COL11A2, PPFIA4, CETN1, CTSH, VKORC1, ZNF195, IL1RN, APLN, MST1, MRPL53, TAP1, PDLIM2, POMC, PARPBP, MAGEA4, OST4, HDC, ALPK3, IRF9, SLC25A34, IHO1, PTCD2, RRM1, LRRN2, CORIN, RTTN, ITGAE, BACE2, GFRAL, CNTN4, NOL3, F2, TBCK, YJU2, ALKAL2, ARHGAP1, DNAJB4, DMRTA2, CDKN1C, ZNF497, HSPA2, IFI30, LYRM4, CRHBP, PREPL, RAB31, NR4A2, SOS2, STYXL2, TOX, CARNS1, SLC30A2, MSS51, SOHLH2, COLEC11, SDK2, HSPG2, SMAD6, STKLD1, APOL4, OXER1, ANKRD50, FOXS1, SLC9C2, GBP2, MYL7, ANKRD18B, APBB3, VDAC3, TUBA3E, FLYWCH2, ETV7, RGS6, GZMK, CCDC80, TMEM258, CYP46A1, GADD45G, MFAP5, MAP3K12, CD5L, SH2D4A, HUNK, COL21A1, C5orf63, DIPK2A, ITGAD, CCND1, SPAM1, C11orf52, C6, MYBL1, ALKBH6, COPZ2, TMEM144, H1-10, PCDH19, HMGB3, WDCP, PTGFRN, MAGEB17, GAB3, PDLIM1, RPS19, CXCL9, SLC16A8, GATA3, PDE4C, HMGN2, IGF1, TACO1, SHB, TNFRSF12A, TUBB2A, C1R, UBE2C, RNF183, TPPP3, LRRC14B, DNPH1, RPL30, SLC5A10, MRFAP1, DBF4B, OXSM, IFI27L2, CD3D, ETFB, NR2F1, ZNF83, NPPC, KIFC1, C1QTNF2, SEZ6L2, TMEM170A, RAD52, HLTF, COA3, YARS2, GFRA4, ATP5ME, RPL23A, SEZ6L, ZNF385C, KCNQ3, TMEM107, UQCC2, COL1A1, PRF1, MATN3, TMSB10, EDIL3, EGLN3, KLF5, MUC1, MS4A14, MYH10, HESX1, PHPT1, VMA21, CDC42EP5, XYLB, AEBP1, TMPRSS13, MAP3K7CL, WARS2, SLC25A20, S100B, CDCA2, TMEM71, EDN2, BAG5, PLEKHA7, LYPD2, FCRLB, MRPL54, CYP21A2, NAAA, SSPN, SLCO4A1, ZNF331, RRP7A, GPR84, DPT, MGLL, CXCL10, OIT3, SLC6A1, ATP5MG, LCN6, UQCRQ, C2CD4C, LCN10, PTGR2, EXOG, NTM, INTS2, SFRP4, SLC46A3, C9orf40, SVEP1, UQCC1, SGK1, RIPPLY2, STK32A, C3, TESPA1, GLRB, STON1, SNUPN, GTF3C3, POTEM, RRP9, PLAAT4, ADAM12, PCDHGC4, RND1, FGF1, WDR5B, CRIP3, NDUFS8, ZNF257, OAF, CHLSN, SERPINA3, TPM3, BUD31, S100A13, LAIR2, CIDEA, NKAIN4, F10, LAGE3, KRT76, BPIFA2, HAAO, NDUFB8, ENPEP, MTFR1L, MBLAC2

Column: pone.0104709.s001.xlsx-ICM_vs_CNT-Gene_Name
Genes (1044): STARD5, DPT, BOLA3, ESM1, MAP7D3, MBLAC2, BBC3, MKS1, KLHL12, PPP2CA, SSPN, POLR2J2, DHX35, CCL11, TMEM41B, SLC25A33, TP53INP2, NLRP8, ACR, IFI44L, MAMSTR, SARDH, LYPD2, PRELID2, UBAC2, KAZALD1, NETO2, PCDH19, ATP6V1F, BDNF, FCGR3A, EXPH5, PYROXD2, LFNG, YJU2, MRPS11, FOSL1, IMMP1L, HLA-DOB, CYP21A2, OR52E4, LGALS4, SPAM1, DNAJB5, TIMM23, GPA33, SLCO5A1, ACE2, LRRC30, ADGRG7, GPR183, OGDHL, ZNF852, CETN1, RCBTB2, RAPSN, CRIP2, HBA2, ZNF257, SRGAP3, OR7D2, LTBP4, COLGALT2, ASPN, RUNDC3A, ECRG4, SECTM1, PARP14, TNMD, APOL4, OR5B2, HESX1, RGS1, RELN, ZNF195, DNAH3, SLC25A1, NHLH1, OLFM3, DTX3L, SLC7A6, ZNF83, C15orf40, SFRP4, ALOX12B, HMGB3, GKN1, PTRH1, H1-10, CD3D, COL5A1, TMEM151B, OR52N4, MPHOSPH6, NAV1, DMAC1, PDE4C, TBC1D7, KCNK7, POSTN, GUSB, ZNF497, RRN3, MORN4, DNAJC30, TARBP2, PLCE1, MMD, GBP3, ZNF404, MTFR2, BOLA1, FAM171A2, MYL7, PTX3, CDH8, DNAJC6, IL1RN, GFRAL, CCDC33, COL14A1, GADD45G, UQCC1, TMEM258, ADAMTS13, KCNE3, ARG2, CLEC3B, C6, PRRT3, SLC2A14, MS4A1, GATA3, CYSLTR1, ZNF684, NUSAP1, PGCKA1, ADCY8, COL4A5, ANKRD1, NDUFA7, CTSH, COL21A1, NKX2-3, IGSF10, PCSK1N, DSG1, REC114, BAIAP3, GYPE, ENPEP, INTS2, SOD1, RPH3AL, GSDMA, KLHL38, STK32A, CDC42EP5, FBXO43, CXCR4, PDLIM1, BATF2, ABHD11, BDKRB1, CCND1, CSF1R, IFI27L1, HR, KEL, ACOT8, WT1, RASD1, STON1, PKHD1, ALKBH6, FSCN1, HMCN2, SLC16A9, SEMA4G, IL1RAPL2, CNN1, GPR179, ASCC2, COX15, PGPEP1L, SOX4, DTHD1, KIR2DL4, IDO1, SYN2, MID1IP1, SOHLH2, PRMT9, ERP29, CDKN1C, BANF1, MRC2, PREPL, DPEP2, RGS4, TNFSF10, ELF3, SLCO4A1, CALM2, IGSF1, PLA2G2A, SH3TC2, CRIP3, CIITA, ADM, CD300E, NKAIN4, JAM2, AMOTL1, PDE2A, SPRY4, STAT4, NDN, PLAGL1, KIFC1, URB1, CENPA, SPIN2A, ENAM, C5, NAAA, GBP4, PDLIM2, TCAF2, HSPG2, CABP7, CFAP263, KIF4A, RPL37A, MRPL54, QPCT, IQGAP3, POLR2L, NRIP3, CHAC2, HMGN5, POF1B, S100B, FGF1, C11orf52, MRPL24, SERPINE2, TTC28, LRRC55, RANBP3L, PRR23A, RPRD1B, DHCR24, ZNF486, SOCS3, BPIFB3, ABCG1, RLN1, GABPB2, SPEF2, LRRC66, MYH10, MANF, MELTF, TGFB2, MYL12A, MAK16, LTBP1, ENPP6, DLK2, SORL1, ATP5MG, CORO1A, BUD31, CYSRT1, MS4A14, PRR19, MEX3B, IL23A, C19orf25, MAPK10, FKBP1B, PLA2G4F, INTU, COL4A1, COL5A2, NOL3, TYRP1, LTBP2, NLRC3, ODC1, RASSF4, HROB, ATP1B3, NUGGC, KRT76, LPAR4, CILP, ANGPTL4, NSMCE1, HTR2B, TBCK, ASCL2, DRC2, CCR1, GBP2, SLC25A20, ATP13A5, UBE2L6, FAM181B, TLR3, CHODL, MFAP5, CYP11B1, NTM, CHST9, TSSK3, MFNG, TSN, SLAMF1, CLIC3, MIOX, GPCPD1, HEBP2, NRARP, EDF1, HUNK, POMC, DNPH1, TLCD2, HDC, SUSD5, TMEM253, NDUFAF8, ADAMTS2, TMEM139, MRPL12, GLRB, GBP5, TMPRSS13, HTRA1, UBB, PRAG1, TMEM119, ZNF428, TRAPPC1, LYSMD1, MPEG1, UQCC6, HDDC3, NDUFS8, TFCP2, AKR7L, GPR84, TTYH1, OXSM, BOP1, SSC5D, MS4A4E, UBR1, INSL3, TSPAN9, CCL2, OGFOD1, TRAPPC3L, RPP25L, C4B, CPT1B, CHMP6, TMEM107, CACNG3, SERPINE1, TMEM144, RNF152, COXFA4L3, ALOX15B, ANKRD23, CBX8, EGLN3, NUDT14, MSRB2, NFASC, ICA1L, RRP7A, PROM1, NAPRT, TMEM163, DIPK1C, COLEC11, THBS4, TMEM160, PPDPF, IL18BP, ATP12A, LCN6, CALCB, TACO1, GHR, UBE2U, NDUFB8, NUP62CL, LAIR2, TUBA3E, XYLB, SPON2, PHPT1, COQ5, TMEM154, MEP1A, NEK2, ARHGAP1, MAD1L1, AZIN1, UQCRQ, NOL12, PTK6, CEBPD, L3MBTL4, RRH, PTN, USH1C, CAT, FCGBP, PCDH10, ARVCF, GPR88, KRT222, NCAPG, TESPA1, MIF, ELP5, ZNF844, LINGO1, CHI3L1, YARS2, HMGN1, CYP3A43, SLC30A2, PTGES, FKBP1C, TRAPPC2, RBP7, NME5, LIPE, CPN2, MYLK4, ENC1, CYP2J2, NPPA, APOL2, KCNC4, GAB3, KLF5, DCBLD2, ZMYND12, NLRX1, EXT1, DZIP3, CAVIN2, RRAS, C5orf63, WDR54, SLC39A4, KANK4, TMEM170A, FXYD1, ATP2C1, PLA2G15, TADA2A, SELE, NR2F1, KDM8, DZIP1, RIPPLY2, FGB, ESPNL, ZC3HAV1, CNTN4, IRF1, IRF9, MEOX1, SLC43A2, AOAH, NDUFB4, JPH2, IFT43, SLC9C2, CCL23, HMGN2, GSDMB, OIT3, FOXS1, COL8A1, MATN3, SLC7A4, PRELP, WDCP, XPO1, VKORC1, RAD52, SORT1, AP2S1, SH3GL3, CH25H, DNAH7, DIPK2A, MGMT, COL11A2, PARP9, CNNM4, FMOD, CORIN, RXFP2, PODN, PTGFRN, COL1A1, RFXANK, KLHDC7B, PTGR2, NDUFC2, PCDHGC4, DUT, MSS51, GRHPR, CFAP107, IFI30, MARCO, PALM3, TOX, P2RX6, BSPRY, SDF2L1, TMEM203, FIBIN, PLA2G4C, SHCBP1, HSPD1, METRN, CCL5, BEST3, OSMR, MRPL57, RIMBP2, IFI27L2, TBR1, CLDN19, DEFB1, PAFAH2, SLC30A1, MFN2, FMO4, RPS6KL1, PON2, RRM2, MYBL1, CREB5, KIAA1755, UQCR11, TXNIP, TYRO3, BMAL1, SEZ6L, LRRC49, PCP4L1, DYNLL1, RTL3, SOX9, ZNF331, DARS1, LOXL1, PCDHGA11, OPRK1, ENHO, GZMB, AGPAT4, DPCD, AEBP1, NAP1L3, EXOG, KLHL40, KLK14, THY1, LRRC25, TOR2A, CSNK2B, SSUH2, NAALAD2, APOL1, COMMD1, IHO1, COL3A1, SIGLECL1, IER5, RUFY4, PAX3, APOL6, BGN, ZNF541, POP5, TMEM9, TMEM71, IFIT3, RRM1, COMT, F11, MUC1, PLAAT4, CFAP20, NCAPH, FAM163A, C5AR1, ZNF385C, CSF3, CENPL, GPR17, GRPEL2, FSHR, GPR173, CXCL11, HSPA6, HAPLN1, VTA1, TPPP3, BCO1, LAGE3, RTN4R, TCIM, OAF, FIBP, COX7A2, LIME1, LOXL3, MRPL9, HMGB2, LILRA6, SCCPDH, ITIH5, MALSU1, ANKRD18B, HLTF, PCDHGB3, PARPBP, CIDEA, RGCC, GZMK, TSC22D3, RASSF6, IER3, FGF18, WDR5B, UCN2, ANKRA2, TAS2R10, OASL, SLC34A1, WARS2, UNC45A, LRRC14B, ZNF816, ITPA, EPHA6, TNFRSF12A, CARNS1, MUC20, CSF2RA, VCAM1, PCYOX1L, SPNS3, TFF3, F10, KLK8, CT55, COL9A1, RRP9, MRPL53, GPRASP2, CKS2, ANXA3, LMAN2L, EDIL3, CDCP1, TNNT3, SLC16A3, EPPIN, TUBB2A, RASSF1, CCN4, GCNT1, FAM227B, CYB5R1, COPZ2, PLA2G5, EME1, OGN, PPFIA4, CUTA, NUDT13, COPS7B, SMAD6, TRIM7, ZDHHC14, COL1A2, GRXCR2, MYO6, EXOC3L1, GBP1, PTTG2, GPR85, CSF1, CRYM, POTEG, RAB11FIP1, IMPA1, C1QTNF2, IL36R, LCN10, FABP3, LAMB1, OR51E1, SOX7, TAP2, TRAF3IP2, PHLDB2, ADCY6, OSCAR, SYT15, GPAM, ELL2, NDUFB11, LYRM4, HAAO, APLP1, LAMTOR2, MEOX2, ADAM12, HRK, SRD5A1, FCRLA, ATP5IF1, SOX17, TMEM126A, HSPB1, TAP1, MT1E, FNDC1, TUBB2B, PUS1, MT1G, TRAM1L1, CD58, IFIT2, ABCG4, TMSB10, TMEM61, RNF125, IGFBP3, SLC6A1, DYNLT1, ETV7, SVEP1, SPOCK2, SHISA2, MACROD1, SEZ6L2, LILRA5, CDCA2, IFITM1, EDN2, LOXL2, ADAMTSL1, UBE2C, KLF11, DBF4B, ACTA2, OXGR1, NIBAN3, ARPIN-AP3S2, ALPK3, ATP8B1, GTF3C3, CYBA, CLEC11A, DCAF12L1, SEPTIN11, VCL, C4orf46, BIRC5, HABP4, MAFK, HSPA2, WDR49, NLRC5, BACE2, NRK, SH2B2, VDAC3, SRSF6, RPL23A, BPIFA2, PCSK5, PRG2, ZNF546, ERICH5, CXCL10, CTF1, HJV, UQCC2, MAP3K12, DEFB124, MISO1, PPAT, KLF4, OSBPL6, FLYWCH2, PRF1, TM6SF2, MAGEA4, LCN12, ADAMTSL5, TCP10L, EXD3, PBK, APOO, FRMD7, IL17RB, TNFSF14, CLU, PRKD1, HAMP, MYORG, SLC25A34, RND1, FGFR3, NPPC, SYNPO2L, SMOC2, PADI4, TSTD1, MGLL, SCN2B, NANOS1, MED9, ANKRD50, IL15, BTNL2, MPIG6B, CRIP1, H2BC12, SDC1, C3, SCN3B, NAALADL2, PTGDR2, GPR137C, CRYGS, FURIN, MCAM, CIAO2B, SGK1, MKI67, CYP46A1, CHRNA6, GDPD4, SLC14A1, KCNJ5, RPL30, CAPN6, ITGAE, SOS2, RNF183, GPR68, C1R, SLC5A10, C1orf54, LRRN2, VMA21, KLF12, DOK7, FSTL3, RAB31, MKRN2OS, CAMSAP3, CCL8, NDUFS3, DACT2, FBXW12, RPS19, CLCN1, APTX, RGS6, SYT17, F2, FABP4, MXRA5, PTCD2, CPE, ISLR, SHB, ARHGEF6, ITGAD, CCDC80, CPXM1, MST1, CCL19, SLC16A8, GADD45A, ADIPOQ, RTTN, ANKRD22, JAK2, COX4I1, S100A13, CD5L, GFRA4, KLF2, JAML, RIPK4, AP4B1, SDR42E1, KCNA5, PLA1A, SOD3, RPS11, PRAMEF2, ZNF774, XPR1, ECM2, DEPP1, RARRES1, LEFTY2, CAVIN1, CCNA2, HES4, SAMD11, SDSL, ACSM3, LHX6, SDK2, MYL11, MYEOV, SLCO2A1, COL16A1, KIF20A, ATP5ME, PON1, SMIM29, LY9, NPPB, SH2D4A, CHLSN, DMRTA2, PCDH12, MAGEB17, LYPD5, PLIN4, MRFAP1, GATM, APBB3, DLL1, CXCL9, SERTAD4, FLNB, MTFR1L, SHROOM1, MYH6, PTGDS, DNAJB4, ST8SIA2, ACTA1, LMO3, SAMD14, DHRS11, CMC4, TPM3, KCTD6, CTHRC1, COCH, CFAP53, C9orf40, GLYCTK, CRHBP, FCRLB, NR4A2, DACH1, GNMT, APLN, PMEPA1, BAG5, C2CD4C, SLC46A3, SERINC2, TAS1R2, CIDEC, AGXT2, CRISP2, MPLKIP, CHGB, ARNT2, ALKAL2, NPR3, EEIG1, GNAZ, ASF1B, PLEKHA7, CDR2L, OST4, GREM1, SORBS2, CMTM3, ST6GALNAC4, HARS2, C1QTNF9, SH2D3A, FFAR4, CFB, RPL37, APLNR, STAT1, COA3, MLYCD, ELN, PTPRN2, ARHGDIB, STKLD1, RFWD3, ZNF253, WWP2, SERPINA3, CBLC, IGF1, OXER1, NODAL, MGST3, KCNN3, SNUPN, MRPS30, MMP24, EPSTI1, BCO2, MAP3K7CL, KCNQ3, ABHD12, ETFB, NTRK1
